Paper: PMC11422709
Source: Rummagene, which extracts columns of genes from supplementary tables. Genes are given as human symbols even where the study used another organism, and not in the table's order.

Column: DataSheet1.pdf-1-Protein_Name
Genes (6): SPP1, MAPK3, MET, GSK3B, FN1, PIK3CA
